Gene lists read by software from the paper's tables and supplementary files (Rummagene). Names were converted to human gene symbols, whatever the organism studied; row order is not kept.

Genes (21): BRCA2, RAD51C, SMAD4, ARID1A, CDKN2B, BRAF, ERBB2, ATM, CDKN2A, STK11, FGFR4, MET, U2AF1, MYC, SGSM3, FGFR3, MTAP, PIK3CA, AKT3, KRAS, TP53
Column: DEO2-6-e70104.nxml-TABLE_5-Biomarker

Genes (10): CDKN2B, STK11, BRAF, ARID1A, KRAS, SMAD4, MTAP, SGSM3, TP53, CDKN2A
Column: DEO2-6-e70104.nxml-TABLE_6-Biomarker

Paper: PMC12064553
